Paper: PMC11151722
Gene lists read by software from the paper's tables and supplementary files (Rummagene). Names were converted to human gene symbols, whatever the organism studied; row order is not kept.

Column: 12920_2024_1895_MOESM1_ESM.docx-5-gene
Genes (17): BTLA, KIR2DL1, KIR2DL3, TGFBR1, TIGIT, PDCD1, ADORA2A, IDO1, IL10, CD160, TGFB1, CD274, KDR, IL10RB, LAG3, CD96, CTLA4
